Paper: PMC10906979
Gene lists read by software from the paper's tables and supplementary files (Rummagene). Names were converted to human gene symbols, whatever the organism studied; row order is not kept.

Column: nihms-1964229.nxml-Table_2-Genes
Genes (5): COL11A1 COL13A1 COL22A1 COL24A1 RUNX2
